Paper: PMC5686110
Gene lists read by software from the paper's tables and supplementary files (Rummagene). Names were converted to human gene symbols, whatever the organism studied; row order is not kept.

Column: 41598_2017_Article_15812.nxml--Genes_ID
Caption: breast cancer, we searched KEGG and GO and the results are listed in Table **4**  The combined information for the 5 potential target genes/proteins that germacrone, curdione on breast cancerESR1ESR2SRCTP53VDR
Genes (5): ESR1, ESR2, SRC, TP53, VDR
